Paper: PMC2664702
Gene lists read by software from the paper's tables and supplementary files (Rummagene). Names were converted to human gene symbols, whatever the organism studied; row order is not kept.

Column: cin-07-41.nxml--Gene_symbol
Caption: identifier, and 81 could be classified in a Panther database (listed by function in **Table 2**)  Gene list for 81 annotated genes selected from the 133 transcripts found to be differentially expressed between BRCA1 mutation carriers and non carriers after t-test with a p value < 0.01POLR1DZFYVE28ZZEF1PRDM1LRRFIP1RPL29RPL15EIF3S6IPDDX55RPL28CUGBP2TSEN54SRPRGBP5IGBP1C1QBPHLA-EVAV3ITGB1CCL5KLF6YES1LAP3PSMF1ST13FBXW7ITCHCAPN12USP24PEX1SYT11HGSACTR5SYT15AK2FHITCSNK2A2RALGDSTXNDC3MYBL1CALM1TERF1PPP1CBEZH2DDB2PIF1ST6GALNAC4SET MARNDUFB11TMX2PCBP2ADSLCBR1SH3MD1KATNAL1RNF19GALNT10KCTD9C20orf3PLCD1PCYT1AFAM119AICF45EPSTI1C18orf17MXRA8C19orf53SEPN1JAGN1ORAI1CCDC32LRRC6PHLDB2TMEM64MT2AMT1ESYNE1PSME4MCTP2YPEL1C18orf8
Genes (80): ACTR5, ADSL, AK2, APMAP, C19orf53, C1QBP, CALM1, CAPN12, CBR1, CCDC32, CCL5, CELF2, CSNK2A2, DDB2, DDX55, DNAAF11, EIF3L, EPSTI1, EZH2, FBXW7, FHIT, GALNT10, GBP5, HGS, HLA-E, IGBP1, ITCH, ITGB1, JAGN1, KATNAL1, KCTD9, KLF6, LAP3, LRRFIP1, MCTP2, METTL21A, MT1E, MT2A, MXRA8, MYBL1, NDUFB11, NME8, ORAI1, PCBP2, PCYT1A, PEX1, PHLDB2, PIF1, PLCD1, POLR1D, PPP1CB, PRDM1, PSME4, PSMF1, RALGDS, RMC1, RNF19A, RPL15, RPL28, RPL29, SELENON, SH3PXD2A, SRPRA, ST13, ST6GALNAC4, SYNE1, SYT11, SYT15, TERF1, THG1L, TMEM64, TMX2, TSEN54, TTC39C, USP24, VAV3, YES1, YPEL1, ZFYVE28, ZZEF1
